Paper: PMC12047509
Source: Rummagene, which extracts columns of genes from supplementary tables. Genes are given as human symbols even where the study used another organism, and not in the table's order.

Column: mmc1.xlsx-GOBP_Axon_Development-NAME
Genes (31): AFG3L2 ALCAM ANK3 APP B4GALT6 BCL2 CASP3 CYFIP2 EMB EPHB2 EXT1 GLI2 GRM7 MAP6 NRP2 NUMB NUMBL OLFM1 PLXNA1 PRKCQ RAB10 RPS6KA5 RTN4 SEMA4A SEMA4B SEMA4D SPP1 TBCE TRAK1 TSKU VEGFA

Column: mmc1.xlsx-GOBP_Neuron_Development-NAME
Genes (60): ADM AFG3L2 AHI1 ALCAM ANK3 APP ARC ATF1 ATF5 B4GALT6 BCL2 CAMK1D CASP3 CNTNAP2 CYFIP2 DTNBP1 EDNRB EMB EPB41L3 EPHB2 EXT1 FAT3 GLI2 GRM7 HEXA IQGAP1 LRP8 MAGI2 MAP4K4 MAP6 MDM2 MEF2A MFSD2A NCKAP1 NRP2 NUMB NUMBL NYAP1 OLFM1 PLXNA1 PRDM1 PRKCQ RAB10 RPS6KA5 RTN4 RUNX1 SEMA4A SEMA4B SEMA4D SGK1 SLC30A1 SPP1 SRGAP2 TANC2 TBC1D23 TBCE TRAK1 TRPV4 TSKU VEGFA

Column: mmc1.xlsx-Autophagy_Proteolysis-NAME
Genes (28): AFG3L2 AMN1 ARIH2 CTSS FAF1 FBXL17 FBXO31 FBXO9 FHIT GCLC HERC3 IKBKG KEAP1 MAN1A2 MDM2 PSMD1 RNF128 RNF13 RNF150 RNF217 SQSTM1 UBAP1 UBC USP38 VPS28 VPS37B VPS37C ZNRF2

Column: mmc1.xlsx-GOBP_Cytokine_signaling-NAME
Genes (31): ADIPOQ CCL24 CCR3 CMKLR1 CSF1 CSF2RA CX3CR1 EXT1 GAS6 HAX1 IFNG IRF5 LRP8 MMP12 NSMAF NUMBL PIK3R1 PPARG PTPN1 PTPRC PTPRJ RAF1 RBM47 RPS6KA5 SAMHD1 TANK TNFRSF17 TNFRSF1A TNFRSF1B TXK VRK2
